Source: Rummagene, which extracts columns of genes from supplementary tables. Genes are given as human symbols even where the study used another organism, and not in the table's order.

Genes (818): DNAH3, SERPINF1, RDH16, RAB6A, ZNF605, CA13, RNF122, DAG1, CYB5A, RPL6, SCN8A, IRF3, SRGAP3, CHI3L1, MACF1, KIAA1671, CRPPA, DYNC2LI1, PLSCR1, MAPK1, PPFIA1, FAM117A, PAQR3, YY1, SCD, HINT1, PHLPP1, SMAP2, LRIG2, ZBTB34, CPSF7, DEPP1, KLK14, SNX12, KPNA1, NUP98, APH1B, WDR54, SMARCD3, ATMIN, SLC7A11, CHD1, UEVLD, TMCC1, UNC119, UPK1B, NSUN2, GLYATL2, MFSD2A, ARL3, PTPN21, RPS11, PHF2, RPL5, HMGCL, ACSL3, ATP5PO, STRN, BST2, STK35, MGST2, BRIP1, DDX60, CRCP, ASPRV1, RASA1, MAGED2, RABGGTB, FAM111B, RNASE10, GPSM2, RPL3, TRIM25, ZNF488, SLC25A13, LETM1, ZNF207, PCNX3, CYP26B1, CILK1, USP14, GRHL3, ATAD3C, UTP15, IGSF11, ANKIB1, PPL, TLE5, UBXN11, KLF6, APP, ZBTB26, CEP350, UBTD2, HSF4, CCDC88B, GTF3C1, RPLP2, FIBCD1, MYPOP, CYP2C18, COX6B1, CPEB2, ATF7IP2, RPLP0, LARP4B, STRN3, RPS21, PRPF4, MRPL24, SRGAP1, ARMH1, XPO5, CAPN12, ACADS, BRD4, HDAC11, CRYL1, RPL11, MET, TFAP2C, BRD1, EHF, GSPT1, HMGCS1, SPRR2G, DHCR7, RAP1GAP2, IFT25, SLC16A9, RNF4, CIP2A, COX5B, CD37, GATAD2A, RPL7A, RPL32, ZMPSTE24, RASAL2, ESRP2, MON1B, COX7A2, FBN2, TCEA2, ZDHHC20, HMGN4, TMEM147, RCOR1, OTUD6B, ITPR3, COX7C, MSI2, C9orf72, IGFBP4, ADAM9, NOL11, CDV3, ANKDD1A, ECT2, SLC38A1, RPL38, LYPLA1, TSN, MAL2, XPO1, POLR1A, GNAQ, IGF2BP3, SOX21, PHRF1, CSRP1, ANAPC16, HEATR3, AARS1, SLC71A2, ATP1B1, CRELD1, PAK1, SLC6A11, LETMD1, RPS27, CBR3, BAG1, GSTA1, KLF8, MBOAT2, BAZ1B, PKN2, SF3B4, ARID1A, TSHZ2, CMTM2, C5orf22, PHLDA3, NDUFB3, KIFC2, TIMP1, DNMBP, OAZ2, EFNB2, ARHGAP22, NIPA1, HEATR1, YIPF6, RPL27, NAP1L1, SLC20A2, ZNF710, PRDX5, ABL1, H2BC21, NACC1, ARNT2, SULT2B1, SENP2, SEC63, ANKRD22, SLA2, RMI1, NCOA2, NIPA2, ASCL2, CLYBL, MTDH, UBAC1, PCBD1, SYTL5, NINJ1, SHCBP1, RPS27A, PIM3, ACADVL, RBPJ, TIA1, CRAMP1, ZNHIT1, ZC3H18, MGAT5, NPDC1, KPNA2, PYCARD, MAN1A2, CD109, TANC1, HNRNPR, STAG1, CHTF8, PYROXD2, FOXO3, DMXL1, TTYH2, MDGA1, BTN3A1, CYP4F12, SQLE, SYCP1, PPP3CA, SLC75A1, PAXIP1, CHST12, ACVR1, SYNE2, AGBL2, DDI2, FBXO44, MED1, CARD16, RPS20, SH2D2A, HYCC1, EIF3K, NPR3, FBXO2, SMG7, LRRC8A, BCAS4, TULP4, RPS19, RPL10A, SAP130, ZFR, RPL29, MORF4L1, GRAMD1A, TJP1, ACP3, TMEM53, EPHX2, DUSP5, SH3D19, CYC1, RPL27A, EIF4G2, TLR2, URB2, RPS15A, ADAT1, PTPRN, RABGAP1, GRHPR, TMEM87A, SELENOT, GRHL1, FBL, SPRR2E, KCTD5, VEGFB, PSMB4, NRP1, ELF5, SLC27A4, TYRO3, CAPRIN1, UNC45B, SRCAP, PSKH1, RACK1, RNF215, PIK3IP1, DYNLT3, UBA7, RPL35A, TMEM14A, SLC35A5, TOP1MT, ATP5F1A, MAP3K9, ZFYVE28, ERBB3, IL40, METTL5, STIL, GAS6, TRUB1, LRRC4, GLI4, SYNJ1, RPL30, NPHS1, NPC1, HAUS4, USP6NL, RPS6, SERTAD1, RPSA2, RPS24, POLB, ZNF462, CAMK1G, CEMIP2, CASKIN2, DCAF7, USP7, PGAM5, IFT46, NRP2, EVPL, PTAR1, SLC27A1, IL22RA1, MICOS13, SPARCL1, LACTB, TMEM39B, PBXIP1, NDUFV1, MME, ATL3, CISH, PLA2G4C, LMTK2, LRRC59, EXPH5, ERGIC3, ASAP1, REV3L, MZF1, AHCTF1, H2AC17, PHACTR2, TOP3A, TNNI1, KRT38, FAM135A, SPTAN1, SREBF2, RPS3A, CTCF, TARS3, RPS25, LOXL4, SLC31A1, POF1B, WDR43, ABCA1, THAP8, PIM2, RPL39, USP10, HSPA8, ALDH2, NUP153, MAML1, GOLPH3, SLC25A44, TOP1, MAP2K2, LIPH, SSR4, ATP8B1, KNL1, EFHC1, GNPNAT1, COX6C, SOCS6, ISLR2, GPD2, VAMP8, HMGA2, POLD4, PPM1L, RPS9, LCE3D, ZNF518A, UPF1, STIP1, FURIN, SETD1B, CCDC146, RPS23, PTGS1, POLR1B, RPLP1, GNAI2, NME7, ZFHX3, KLK10, DEGS2, IDE, PMM1, BBS4, PCSK9, ACLY, MITD1, EPHA1, ZFYVE21, TFEB, SEC61A1, PAK2, AKR1B1, MSRB2, FTH1, MLLT6, B4GALNT3, EID3, TRAM2, SPIN1, AHR, CHERP, EP300, NRXN2, NUP50, F2R, SFI1, PLEKHA7, UGGT1, LARP1, RPL23, NPHP1, STX4, POLR3B, GTPBP10, PRRT2, CA2, TBC1D14, RPL4, SPRED2, AQR, VANGL1, LOC728392, PARP6, HMGCR, PBRM1, TMC8, PPP1R16A, GBX2, NETO2, DEF6, E2F4, HEXIM1, GALT, CPNE2, TAPBP, G3BP2, MGA, GALNT7, ALDOB, ST6GALNAC4, GPR132, B4GALT4, GPX4, PNRC1, TDRD9, RTL8A, ALOX15, TGIF2, PRKCH, ATP10B, GPATCH8, CARMIL3, POP1, USP12, TLE4, WWP2, NAA15, RFWD3, RAB13, TRPS1, OGFR, MIB2, BMP8B, AP1G1, SEC61G, ARHGAP12, MICALL2, UMODL1, SQSTM1, DENND1B, RIMOC1, ABCA2, MSL2, TGFBRAP1, CNOT1, FAM120A, CAPG, FBXO32, RPS8, CNOT6, CYP51A1, CGNL1, CDK12, IMMP2L, MAP7, KLHDC7B, GOLGA8B, CDK18, RPL26, KCNE3, TOPBP1, CDK13, TSNARE1, KIF21A, H2AC8, RPL22, UHRF1, GABRQ, RPL37A, PLEKHO2, EEF1A1, RPL34, SERTAD3, SHISA9, HIPK1, AMMECR1, FAM151A, RPL31, MARK2, OGFOD1, ZNF217, PGGHG, FGL2, S1PR5, RPS14, RPS4X, DDX6, TUBB2A, FAM89A, HIC2, WDR44, TARS1, IKBKB, ENOX1, RAB20, ZP3, STT3B, DHTKD1, CAMLG, CRIPT, AMFR, RPS10, SNTB2, PLXNA4, TDRD7, TMEM219, CBX7, SYNGR2, H3C10, ACAP1, CHML, ACTN4, GPR107, TIAM1, ARC, UBN1, SELE, NUP188, TCEAL1, ARHGEF1, MBNL1, ITGAM, CLIC4, SPTLC2, BCAT1, CREBBP, GNA11, BDNF, KLF9, ZC3H4, RPL14, UQCRB, PEF1, COX7B, LRRC8E, COTL1, CBFB, TOB2, JOSD2, IARS1, ABHD14B, PRR5L, LASP1, NIBAN1, RPS13, KSR1, PALB2, IL11RA, CEBPB, PDPK1, SGK1, EFCAB7, NRIP1, SERPINB6, ARL6IP5, DCUN1D3, ABHD14A, LCE3E, XPOT, BABAM2, WDR13, RRAS, GTF2A1, SOX6, DCST2, NCAPD2, RAB3GAP1, ANO9, INTS7, TENT4B, JMY, MAMDC4, MAPK11, RABAC1, CLSPN, ABL2, ZCCHC2, CCDC28A, ATP5MC1, ZNF846, ARHGEF11, IRF1, FASN, BMP8A, RBM25, DPP4, ERI2, LIN52, ECHDC2, TMEM9, ANO1, LDLR, BCAR1, EEF1G, RPS5, MAST3, BCAT2, ATP2B1, SACK1D, AMD1, MXRA7, ERI3, RSPRY1, SIAH2, NMUR2, SLC30A1, TMEM154, S1PR4, N4BP1, BCOR, RAD54L2, CYTH4, RPS3, POLR1D, DELE1, RPS16, SAA1, SPRR2D, RPL28, FAM13A, IER5L, TMEM181, ST6GALNAC6, BLVRA, PRR11, TRAK1, DNMT1, NUP155, HIGD2A, ILRUN, BDP1, KLF4, ATP5F1D, SMC2, TRIM59, FGF12, ATF7IP, ZDHHC21, ACTL6A, DCAF1, COX6A1, CTTNBP2NL, SNRPD2, VIPR1, AGAP3, KLF5, CYGB, POLQ, PAWR, HCFC1, DOCK9, RPS2, TBCCD1, KPNB1, PSMD13, GSTK1, FTL, KRT84, MTFR1, NDUFA1, DIPK2A, TTF2, TET3, MYOM1, RHOH, RTN4RL1, SP2, UTP4, CPSF2, QTRT2, MAN2C1, C2orf69, PDP2, RPL13A, JAZF1, KRIT1, TUBA1C, AASS, IFT74, CIB1, SPRING1, KHSRP, SASH1, GALNT3, TMEM8B, TG, TNFRSF25, SH3PXD2B, SMYD3, SCIN, ZFX, TJP2, ZFP91, ANAPC1, HIF1A, MSMB, MMP24, HMOX1, CRISPLD1, KRT72, GSTCD, UFC1, RNF40, SLC38A12, DNAI2, COX19, ST8SIA1, DDX52, IL10RA, MTMR2, CIMAP1B, REX1BD, TPPP, PTPRR, ACTN1, NCBP1, ADCY5, ADCY10, SLA, PNKD, INCENP, ANTXR1, LYSMD2, KCNC4, CHORDC1, OCLN, PXDN, XPC, PHPT1, AK2
Column: Table_5.xlsx-TCGA_152sh2-Unnamed_0
Caption: Click here for additional data file

Genes (572): PPP1R16A, ZMPSTE24, UPK1B, SNTB2, RSPRY1, SLC20A2, ALDOB, DCST2, TIAM1, STRN3, PLXNA4, PRR5L, ANTXR1, GPSM2, ACSL3, RPS27, ACVR1, HMGCL, CHORDC1, TBC1D14, RPS9, DYNC2LI1, PALB2, POLR3B, EVPL, NRIP1, SLC6A11, GRHL1, EFHC1, FTH1, RTN4RL1, SQLE, MAP3K9, IFT25, RPS23, TTF2, FAM111B, SMYD3, DYNLT3, C5orf22, WDR13, BCOR, RPS14, UBAC1, CARD16, RPL5, MTDH, AP1G1, DHCR7, SIAH2, BMP8B, EIF4G2, TCEA2, GPD2, TARS1, MARK2, SLC30A1, SQSTM1, ACADS, CDV3, AMMECR1, SAA1, SENP2, POLR1D, RAB20, TMEM14A, MYOM1, SASH1, DELE1, SP2, BRD4, CRISPLD1, NUP153, WDR44, BLVRA, CTTNBP2NL, MACF1, SEC61G, CRYL1, GNAQ, TGFBRAP1, COX6C, NRP2, ZNF217, POLQ, ADCY10, FAM120A, GALNT7, DIPK2A, SRGAP3, RPL34, B4GALNT3, KIF21A, CREBBP, TMEM154, PLSCR1, ZNF462, TJP2, LDLR, PRR11, GRHL3, DAG1, DDI2, UNC119, STAG1, STIL, MSL2, ZDHHC21, CDK12, ALDH2, COX6A1, DNAI2, CYC1, CHD1, PYROXD2, SPRED2, ATF7IP, MSI2, AHR, GRHPR, RABAC1, USP12, NIPA2, ECHDC2, CYP26B1, SGK1, SYCP1, RNF4, GBX2, CCDC28A, DPP4, TRUB1, RPL14, TMCC1, NIPA1, CAMK1G, PRKCH, PHLDA3, ANKIB1, NME7, KPNB1, PHLPP1, CRCP, PEF1, NRXN2, FAM13A, TRAM2, NCBP1, CLIC4, ARL3, BAZ1B, RPL30, IKBKB, ARID1A, ADAM9, DMXL1, POLB, EID3, ARHGEF1, FGF12, MME, KLHDC7B, ADAT1, TG, RPL35A, CARMIL3, AGAP3, PCSK9, PHACTR2, PRPF4, GTF3C1, IMMP2L, NAA15, VANGL1, EXPH5, CLYBL, SYNGR2, PDPK1, GLI4, LIPH, SETD1B, FBL, TET3, SPRR2G, ILRUN, CDK18, TNFRSF25, ABL2, QTRT2, C9orf72, ASCL2, MAPK1, IARS1, SLC25A13, ENOX1, SNX12, CNOT6, ERI3, VIPR1, IGF2BP3, ATP8B1, NSUN2, TENT4B, TYRO3, XPC, EFNB2, PPP3CA, SEC61A1, SH3PXD2B, IRF1, KLF6, CPNE2, SPIN1, ATF7IP2, SYNE2, ECT2, TRIM25, ATP5PO, TBCCD1, SPRR2D, CAPN12, UGGT1, RAD54L2, AGBL2, JAZF1, CIP2A, SLC38A1, STT3B, CEP350, DENND1B, ACTN4, KLF5, ARHGAP12, NPR3, MSRB2, RHOH, CCDC88B, CEMIP2, ZFYVE21, SPRING1, BCAS4, NPC1, USP6NL, SMAP2, PHRF1, MBOAT2, ZFX, POP1, AHCTF1, WDR43, TRAK1, MICALL2, ZDHHC20, ST8SIA1, CGNL1, BMP8A, AK2, PIM2, SLC16A9, DCUN1D3, DNMBP, BCAT2, MAN1A2, RBPJ, FTL, ARNT2, CYP51A1, RNF122, HDAC11, RCOR1, OAZ2, PCBD1, CYB5A, MGST2, HINT1, HYCC1, NMUR2, HEATR3, BBS4, PIK3IP1, LRRC8A, NETO2, POLD4, TIA1, PAXIP1, AQR, ITGAM, CYGB, NCOA2, LRRC59, NAP1L1, PSMB4, OCLN, OGFOD1, S1PR5, ATP10B, EP300, USP14, PRDX5, IL40, SSR4, ZNF846, SYTL5, CA2, KRT84, GPX4, RPL32, LRIG2, TARS3, CRIPT, ABCA1, UBXN11, CDK13, PNKD, PAK1, STRN, PGGHG, CAPRIN1, SACK1D, TSHZ2, CPEB2, SNRPD2, GPR132, SPARCL1, SCIN, ARHGAP22, SLC27A1, MSMB, PPL, UBTD2, NOL11, TFAP2C, SPRR2E, RASAL2, PAK2, DUSP5, SREBF2, RASA1, TANC1, MZF1, HMGCR, HIF1A, PNRC1, PPFIA1, GALNT3, TDRD7, PBRM1, KCNC4, SLC27A4, UTP15, TFEB, BDNF, SLC31A1, TMEM181, UMODL1, MAPK11, ITPR3, IGSF11, UBN1, N4BP1, ELF5, GTF2A1, F2R, CRPPA, FASN, CYTH4, ZNF488, PKN2, PHF2, DDX60, ASPRV1, RPL37A, RAB6A, LASP1, TUBB2A, NRP1, ZP3, ESRP2, LRRC4, ERI2, PPM1L, TSN, LMTK2, PTPRR, RPL38, NUP98, INCENP, RPL11, NIBAN1, FOXO3, AASS, UPF1, RPS4X, ATP2B1, XPOT, POF1B, USP10, SMC2, FAM135A, KPNA1, TMEM8B, ZNF710, RPS20, RPS21, SLC7A11, PTGS1, TLR2, ZFP91, SRGAP1, YY1, TULP4, MMP24, TUBA1C, POLR1A, NPHP1, RABGAP1, BRIP1, MGAT5, CHST12, MBNL1, PTPRN, ZC3H4, RAB3GAP1, SOX21, AKR1B1, TMEM53, CD109, INTS7, GATAD2A, RPL31, IGFBP4, DNAH3, ZFHX3, SCN8A, COX7C, SMG7, EPHX2, PXDN, DEF6, S1PR4, IL22RA1, CLSPN, CISH, GSTA1, MET, CCDC146, FAM151A, APP, PAQR3, EEF1G, TLE4, COTL1, APH1B, SHCBP1, BABAM2, DDX6, CASKIN2, NINJ1, RPL28, RPL27A, PLEKHA7, URB2, RFWD3, EHF, HMGA2, IDE, FBN2, TLE5, YIPF6, KCTD5, ANKDD1A, FURIN, RPLP1, ACP3, MFSD2A, CA13, ANAPC1, IL10RA, NUP50, CSRP1, BDP1, RAP1GAP2, TRPS1, RPLP0, MXRA7, SERPINF1, EFCAB7, LOXL4, RPL10A, B4GALT4, CAPG, RPS24, HAUS4, HIPK1, HEATR1, GTPBP10, CYP4F12, PYCARD, KRT72, DOCK9, KLF4, TPPP, GOLPH3, ABL1, LRRC8E, ZC3H18, FBXO32, ZCCHC2, KSR1, ZNF207, AMD1, KLK14, ZFR, BCAR1, ZBTB34, TNNI1, ARC, PLEKHO2, GOLGA8B, MGA, WWP2, JMY, ANAPC16, GABRQ, ASAP1, CYP2C18, PDP2, CBX7, SOX6, RMI1, KLF9, TMEM87A, ANO1, STK35, RPL39, RPL3, XPO1, SLA, DEGS2, MAL2, MDGA1, KNL1, SLC75A1, TJP1, REV3L, UNC45B, SPTLC2, CAMLG, RPS19, ADCY5, ISLR2, GAS6, PLA2G4C, TOP1, ACTN1, CEBPB, FGL2, MAP7, RPL29, ATP1B1, SHISA9, SCD, OTUD6B, TSNARE1, SOCS6, PAWR, BCAT1, PMM1, HMGCS1, MTMR2, CBR3, USP7
Column: Table_5.xlsx-TCGA_152sh2_direct-Unnamed_0
Caption: Click here for additional data file

Genes (246): ANO9, SULT2B1, EPHA1, RPS13, PARP6, HMGN4, RPS15A, MLLT6, GSPT1, LCE3E, COX7A2, COX7B, FIBCD1, LARP1, TMEM147, GNAI2, ACLY, MITD1, ATMIN, NUP188, HSF4, PIM3, UFC1, ZFYVE28, POLR1B, ARL6IP5, XPO5, UBA7, KIAA1671, IER5L, VAMP8, LACTB, DHTKD1, ABHD14B, G3BP2, CPSF2, ST6GALNAC4, HEXIM1, MYPOP, COX5B, RPL26, MAML1, IL11RA, RDH16, HIC2, H2AC8, SLC71A2, RBM25, BTN3A1, RIMOC1, COX6B1, PSMD13, RPS25, NDUFB3, UTP4, LYPLA1, RPS16, ANKRD22, SLC25A44, SERPINB6, SELE, TMEM9, TOPBP1, DCAF1, RPS11, MAST3, NPDC1, MTFR1, RPL4, STX4, RPL13A, RPS10, ERBB3, UHRF1, CMTM2, MAMDC4, FAM89A, CIB1, RNF215, OGFR, LETM1, MON1B, SLC35A5, GPATCH8, RPSA2, RPS2, SRCAP, KRT38, BAG1, RPL6, NDUFA1, SEC63, CRELD1, ERGIC3, SAP130, MORF4L1, ZNF518A, RPLP2, FBXO44, ATL3, HIGD2A, GSTK1, NPHS1, H2BC21, HSPA8, RTL8A, CHML, TRIM59, UQCRB, NDUFV1, MAGED2, DEPP1, H2AC17, MED1, REX1BD, PRRT2, GNPNAT1, LARP4B, ACAP1, C2orf69, VEGFB, PGAM5, MAP2K2, PSKH1, KPNA2, SERTAD3, MRPL24, FBXO2, PCNX3, IFT46, GLYATL2, RAB13, LETMD1, TDRD9, KLF8, FAM117A, DCAF7, CHERP, TMC8, ZNF605, TTYH2, RNF40, TOP3A, WDR54, KLK10, JOSD2, PBXIP1, ARHGEF11, HCFC1, ACADVL, EIF3K, SPTAN1, SH3D19, GSTCD, CHI3L1, SMARCD3, RPS3, ALOX15, RPS6, GNA11, CNOT1, TAPBP, NUP155, RPS5, GALT, RPL7A, ARMH1, PTPN21, CILK1, TIMP1, IFT74, E2F4, LYSMD2, DDX52, KCNE3, BST2, RPS3A, ST6GALNAC6, KIFC2, ABHD14A, ATP5F1D, MICOS13, H3C10, MAN2C1, BRD1, MIB2, UEVLD, ATP5F1A, DNMT1, SELENOT, ABCA2, STIP1, LOC728392, ATAD3C, ZNHIT1, RNASE10, RACK1, RPL22, EEF1A1, KHSRP, PTAR1, TOB2, AARS1, SERTAD1, SFI1, SF3B4, ACTL6A, HMOX1, LIN52, IRF3, COX19, GPR107, PHPT1, CBFB, RPS8, NACC1, RPL23, SLC38A12, CPSF7, AMFR, ATP5MC1, METTL5, KRIT1, RPS27A, SYNJ1, NCAPD2, TMEM39B, CRAMP1, RRAS, RABGGTB, TOP1MT, CIMAP1B, CD37, HNRNPR, SH2D2A, TCEAL1, RPL27, SLA2, TMEM219, ZBTB26, CHTF8, THAP8, CTCF, LCE3D, GRAMD1A, TGIF2
Column: Table_5.xlsx-TCGA_152sh2_indirect-Unnamed_0
Caption: Click here for additional data file

Genes (419): PODXL, ARCN1, DUSP6, STMN3, TMEM123, JAG1, PLAAT4, TNFAIP1, EEF1A2, KLK9, MORC3, COL17A1, RALGDS, SLC6A6, DGKH, LGALS3, E2F1, NDFIP2, RAET1G, SNAI2, RNF152, GLIPR2, PTK7, KRT75, NCBP2, DAZAP1, FZD6, DTYMK, CDCP1, JUP, DSCC1, EIF2A, SCN4B, SH3PXD2A, CAVIN3, SNIP1, KRT16, MAOA, NAB1, PAQR4, GJB2, HR, SOX7, WLS, DUSP7, PTPRZ1, SPRR1B, SLC10A6, ERG, APLP1, HSPA4L, CLN6, SDC1, BNC1, DSC3, SORBS3, ECM1, KRT6A, TNFRSF19, PLEKHA1, ZC3H12A, CLDN9, HMGN1, UBE2H, SESN3, CDKN3, DIPK1A, MIDN, DBT, TLCD4, ANP32A, KLHL22, LRRC8B, RIN2, PPIP5K1, CFL2, CDKN2C, RNF141, MSN, AKR1B10, SMTN, B3GNT2, CLSTN1, SH3BP1, MPP7, TEDC2, OSMR, CAV1, TSPAN17, ARL5A, ATP2A2, TNC, RASSF7, HYLS1, SERPINB13, UROS, EIF2B3, TRAF3IP2, NFYB, UCP2, AK1, KRT14, AKR1C2, FBLIM1, IL1RAP, COL4A5, GJB6, NR2F6, ITGA2, SRPK2, BCL11B, STXBP6, MTF1, PFKP, CTTN, DSP, UBE2T, CHMP4B, AHDC1, MSLN, TGM1, TSPAN5, LAD1, LSM10, KIRREL1, HAS3, TRIM29, RAB18, SLC39A6, ARL4D, RDH12, FNBP1, CENPM, PRICKLE3, DYNC2I2, SCG2, NCOA3, PBK, HMGB2, MAST4, COL4A6, SLC7A8, F11R, RDX, ABHD6, ITGA6, CPNE8, TIPARP, MDK, ITGB4, AKR1C3, NDRG1, MFN2, FDX2, CARD10, MCL1, ABCA7, MAPKAPK2, GPC1, PURB, ATP1B3, BTBD10, MDFI, LEO1, TRPM2, HABP4, NIPAL4, UBE2C, SLC16A1, TP63, MAN2A2, PCYT1A, PRKX, ERC1, ARHGDIB, GSTM3, FHIP1A, CDKN2D, APCDD1, XPR1, NECTIN1, PWWP2B, KLC3, DUSP18, SH3KBP1, OXSR1, USP13, CTSH, USH1G, LNPEP, COL7A1, SLC22A23, IRS1, TOX, PDCD6IP, LIMK2, ATRN, PRRG4, MYO1E, RAB22A, ABHD12, NRBF2, IFFO2, CELSR1, ZMIZ2, ERP29, MGAT4A, ASH2L, KIF22, RBM42, KLHL36, S100A4, TEDC1, DAB2IP, NET1, MYC, PKN3, PKP1, NHERF2, CDK2AP2, EPN2, DGKA, KRT18, LRRC61, LRRFIP1, EXOC8, TUBA4A, WFDC5, CLMB, DAPK2, SERINC2, TMEM185B, SFXN1, PARD6G, PPDPF, TRIM8, SSH3, TPM4, MAPK6, DUOX1, GPR153, SERPINB8, AHNAK2, FGFBP1, BCO2, B3GNT5, CDHR1, GBP6, MAFB, ISYNA1, KRT6C, CLCA2, SH2D5, PIF1, SHC1, CA12, TMEM63B, RBMXL1, ZMYM6, RALY, GTF3A, KCTD15, NFE2L2, PERP, FSCN1, MXD3, LTBP3, DDR1, PLAAT3, YWHAZ, FMNL1, LTB4R, ZNF800, CYFIP2, TRAF5, DPYSL2, C21orf58, ITPRIP, CORO1C, IMPA2, PKN1, IPPK, POC1A, FYN, PPP2R2C, RCN1, PTGFRN, SCAMP1, WDR37, CLDND1, TACC2, CALM2, NANS, BAMBI, PIAS2, SHROOM2, ERMP1, ADAM17, EPPK1, SP5, PFKFB2, LDAF1, DSG3, EXT1, SERPINB5, ATP8A1, RUFY3, IGSF3, METTL8, TRAIP, ACTR3, AQP3, RLF, RNF2, PROS1, OLFML2A, PTHLH, KLHL21, EFHD1, LPAR3, NIPAL1, HK2, TESK1, LRP1, PATZ1, ENTPD7, FAT1, CD99L2, VSIG1, SRXN1, SLC5A10, FRRS1, RAD54L, CHMP1B, PSCA, TNFRSF21, STON2, TOR3A, CKS2, XRCC1, KRT6B, KIF16B, RCAN1, FERMT1, PPARD, TRAF7, SSR1, MARCKSL1, PALLD, RBM24, SNAPC5, DHCR24, MYBL1, ABLIM1, KCNG1, KRT4, FMNL2, GLCCI1, KLF7, NUAK2, MTSS1, TNS4, PSRC1, YOD1, MTM1, MKNK1, CLNS1A, LIMA1, CMIP, MYO9A, SLC2A1, HMGN2, PC, DNAJC5, ARHGEF12, DSC2, UBA6, PPARA, DYNC2H1, ADORA2B, MBD3, BICD2, KCNJ15, RECQL4, GM2A, FOSL1, WDR47, CCNYL1, DENND2C, CSNK1G1, DST, NRG1, DUOXA1, PAFAH1B2, PPFIBP1, FGFR3, PLEKHA6, GJA1, FAT2, CNST, CAV2, CCNT1, TROAP, PRNP, SACK1G, FAM53C, ALG3, ST3GAL4, IL31RA, FRMD8, PTPRF, CYP2S1, PLEC, MYO5A, PGP, SNRPC, C19orf25, TUFT1, CENPV
Column: Table_5.xlsx-Combined_p63_signature-Unnamed_0; Table_5.xlsx-Combined_p63_signature-Unnamed_2
Caption: Click here for additional data file

Genes (55): LIMK2, ERG, FSCN1, DST, DAB2IP, JUP, FGFBP1, ABHD12, ITGA6, PKP1, RIN2, OLFML2A, AHDC1, RNF141, NRG1, CLCA2, PTHLH, TPM4, MIDN, CARD10, TGM1, CAV2, BICD2, LAD1, IFFO2, NECTIN1, PLAAT3, SH3PXD2A, ADORA2B, HR, SDC1, GPC1, SERPINB5, ZC3H12A, TNS4, SLC2A1, TRAF7, KRT14, SLC5A10, SERINC2, FBLIM1, DYNC2I2, CAV1, PLEC, TP63, FAT1, SLC10A6, CELSR1, TRIM29, DUSP7, SACK1G, NDFIP2, SSH3, KIRREL1, EXT1
Column: Table_5.xlsx-p63_signature_SE-Unnamed_0
Caption: Click here for additional data file

Paper: PMC9192977 (part 3 of 3)
